Paper: PMC5675000 (part 1 of 3)
Gene lists read by software from the paper's tables and supplementary files (Rummagene). Names were converted to human gene symbols, whatever the organism studied; row order is not kept.

Column: nihms906719.nxml--Gene
Caption: Seven genes (CHD7, KMT2D, PTPN11, RBFOX2, FLT4, SMAD6, and NOTCH1) surpassed genome wide significance (**Table 3**)  Top 25 genes in the meta-analysis of damaging de novo mutations and loss-of-function heterozygous mutations in probands# DamagingCHD7KMT2DPTPN11FLT4NOTCH1RBFOX2SMAD6GATA6ELNCCDC154SLCO1B3GPBAR1PTENRPL5NSD1SAMD11C21ORF2NODALSMAD2H1FOOFRYLKDM5BPOGZSOS1TBX18
Genes (24): NSD1, FRYL, CHD7, SLCO1B3, RPL5, GPBAR1, SMAD2, NODAL, ELN, PTEN, SMAD6, GATA6, SOS1, KMT2D, TBX18, NOTCH1, PTPN11, KDM5B, H1-8, CCDC154, RBFOX2, FLT4, SAMD11, POGZ

Column: NIHMS906719-supplement-supp_datasets.xlsx-S2-Supplementary_Data_Set_2_253_Curated_known_Human_Mouse_CHD_genes
Caption: and 226 singletons recruited to the PCGC and the Pediatric Heart Network (PHN) programs (**Supplementary Data Set 1**)
Genes (250): NIPBL, SMARCB1, KMT2D, ACAN, MYH10, CCDC39, SMARCE1, SALL1, DRC1, FOXC2, ESCO2, DNAI2, NKX2-6, CACNA1C, FTO, DNAH5, LEFTY2, PKD2, IFT80, ARL13B, MMP21, RPS26, MAP2K1, EVC2, ODAD2, TAB2, NEK8, ADAMTS10, ZBTB14, EFTUD2, DNAL1, CEP290, MAP2K2, FOXJ1, SKI, PEX13, SOS1, GPC6, KRAS, PLXND1, CITED2, CDKN1C, ABCC9, PRICKLE1, PITX2, STAMBP, ANKS6, BBS10, NME8, INVS, DNAI1, RAB23, MEGF8, SEMA3E, PTK7, PLOD1, CEP57, EOGT, NPHP4, COX7B, PDE2A, TWIST1, MID1, NAT8, TBX3, PQBP1, DNAAF4, NOTCH1, DYNC2I1, CFC1, FGFR1, IFT74, PCSK5, NEK1, TGFBR1, FREM2, RPS10, NDST1, TAB1, TBC1D32, LRP2, NRAS, TCOF1, PKD1L1, PRDM1, BBS2, WDR35, SMS, RBM8A, NPHP3, B3GALT6, GPC3, TBX20, DNAH11, SF3B4, RBM10, DYNC2H1, PEX1, LOX, ZEB2, ZIC3, KMT2A, WDR19, IRX5, NSD1, BICC1, TBX5, DNM2, TFAP2B, HECTD1, LRP1, CNTRL, BBS4, TSC1, JAG1, BBS12, UBR1, TGFBR2, SUFU, FLNA, MED12, ADAMTS6, RPS24, IFT122, ZFPM2, MKS1, BBS7, TSC2, GJA1, LTBP1, DGCR2, SMARCA4, AP1B1, ACTB, KAT6B, MED13L, CD96, PTPN11, DHCR7, BBS5, EVC, HRAS, RPL35A, CXCR4, NOTCH2, RAD21, GATA4, NSDHL, FBN1, TTC8, ARID1A, SHOC2, TBX1, HCCS, DNAAF3, TRIM32, SMAD3, NF1, ODAD1, IFT140, ABCD3, SMAD4, DDX11, ASXL1, CHD4, SOX9, ANKRD11, FIG4, FUZ, RPS19, RAI1, KANSL1, GDF1, BBS1, OFD1, ELN, ODAD3, RIT1, GATA6, DAW1, HOXA1, BCOR, PKD1, COL1A2, COL2A1, NR2F2, CHD7, COL5A1, CHST3, SETBP1, CBL, DNAAF2, ATIC, RPS17, TTC21B, PHGDH, CC2D2A, NKX2-5, BBS9, DNAAF19, CREBBP, BRAF, ROBO1, RPL5, PTEN, FKTN, COL3A1, SMC3, RSPH4A, EHMT1, ACVR2B, ECE1, FGF8, NODAL, TMEM67, ARHGAP31, DNAAF1, COL1A1, DOCK6, KIF7, SH3PXD2B, SNX17, GLI3, RPGRIP1L, FBN2, SMAD6, DCTN5, FOXC1, ADNP, TLL1, STRA6, CEP41, SOX2, MGP, LTBP4, ARL6, LBR, COL5A2, CCDC40, RPS7, MYH6, SHH, RSPH9, RAF1, CRELD1, AP2B1, MKKS, RPL11, ROR2, PSKH1

Column: NIHMS906719-supplement-supp_datasets.xlsx-S3-Unnamed_4
Caption: and 226 singletons recruited to the PCGC and the Pediatric Heart Network (PHN) programs (**Supplementary Data Set 1**)
Genes (385): GJA9, DNAAF1, HKDC1, MEGF6, RABEPK, GABRR1, GMPPB, BRCA2, RDH16, FOXO3, XPNPEP3, ABCB4, MYO1A, PDE1A, MYO7B, DNAH3, TAS1R2, MYL10, CDT1, PKHD1L1, KLC4, PMS1, PLEKHH1, LIAS, ALDH3A1, PAX2, BBS10, PLA2G4A, TRPM7, ERCC6L2, RAD51D, COL9A2, CEP76, MASP1, PTPRH, LAMA2, TSPYL1, MYBPC3, TP73, COL6A3, CAPN14, ARSB, ATP2C2, PCSK4, LAMC3, CLCF1, ABCB5, KRT40, DNPEP, COL17A1, NPHP3, HOXD12, TGM3, MFGE8, GDF1, TENM3, RNF34, FAM151B, STAMBP, COL1A1, RYR2, FEM1A, LMX1B, HEPHL1, UGT1A8, PSEN2, ACADSB, VIT, CRYBG3, CFHR1, NOTCH1, CAPN5, CDAN1, ABCA7, EIF2B5, TMEM87A, ALPI, GJA10, ACE, PIK3CG, MYH1, CLCN1, TSC2, ANKS3, SULT2B1, INTS14, BRCA1, GJB3, ERMARD, CFAP47, LRP5, FBN3, CD36, DNAI2, CAMTA2, MLH3, SPG11, CAPNS1, RIPPLY3, IGFN1, COL6A2, COL6A5, DSTYK, DNAH11, ATAD3C, IFT140, LPGAT1, MMACHC, ADIPOQ, EPB41L4A, RYR3, PATE1, SYNM, POR, DYNC2H1, GRM2, DNAH17, SEPTIN14, NEB, RYR1, TENM4, ABCC2, NELL1, KLHDC1, SLC12A6, CLCN2, HP, MT1HL1, ABCB1, ZNF354C, PCDHB3, PEPD, OR5J2, APBB1IP, SCN11A, CCDC154, TRPS1, MLH1, KRT71, STK40, CHRNG, TENM2, GCDH, CCDC30, CCR5, HAGH, DNHD1, GFM1, THTPA, NTRK3, CCDC18, ACADS, ALDH1L2, SDR39U1, TYW1, CNGA4, GRM7, UNC13B, BLMH, KLK14, KRT35, KCNN3, ABCC12, CACNA1B, SLC5A9, COL1A2, CAPN13, COL4A1, ABHD17B, ARSG, F11, LPL, IKBKE, LEF1, TMEM91, GJB2, OLFML2B, TEX14, PPEF2, CACNA1H, GZMA, HNRNPAB, KMO, ABHD3, TTN, HACL2, ASIC1, CFAP44, PSG5, BBS1, PKHD1, CLDN17, KEL, CETN1, JAK3, GFAP, KIF26B, GIPR, AK5, DNAH5, MTMR3, DNAJB8, FUT2, ZNF587, MCCC1, OBSCN, JAML, POMGNT1, CHAT, OR5AC2, TNFSF18, ATM, IPO8, RARA, ATP2B4, MMADHC, MRC1, TMEM134, LYZL4, ZMYND8, KRT76, ROS1, HEXA, BAG4, ZNF83, GBP7, BCHE, OR2F2, HMCN1, PDE4C, RBL2, AIFM2, MYH10, GRIK1, SLC29A3, PLPP5, CCDC9B, SDK2, CACNA1G, MYH6, SLC4A4, TSHR, BCO2, SSBP4, GREB1, CNGA3, SIRT4, MSH6, OR2AG2, RNASEL, ALKBH1, CYP4B1, CHD7, NDUFS1, EFNA4, ANKEF1, SLC26A1, COBLL1, COL5A2, DNAH7, DBH, COL4A2, THBS3, CTSC, MYO3B, WIPI2, TNNT1, STBD1, FZD1, ACACB, TENM1, KRT16, INPP5B, H6PD, CPNE3, DAW1, CNTN1, LRP1, KYNU, SYNDIG1, DPYD, HOXB4, FFAR1, BEST1, PYGL, DYSF, ZNF844, ZC3H14, ODAD2, AAAS, CPS1, PLEC, APC, NOS3, VIPR1, FLNB, NSD1, KCNH3, CHRNA10, CRB2, HABP2, PTCHD3, KRT72, PGC, COL7A1, HEATR6, KMT5A, DCAF4, CACNA1S, MTMR10, UGT2A1, ANKK1, INPP5D, ZP1, PAX8, KCNA10, ATP13A4, BMP8B, FBN2, LIN7A, DOK7, ERCC2, TRAF2, AADACL2, MYO15A, DGCR2, ABCC6, TG, COLGALT1, TBXAS1, ZNF790, PDHA2, THAP2, FAT1, ENPP2, SERPINB4, CSMD3, NR1I3, SCN5A, COL19A1, SULF1, ABCA3, ATIC, CERCAM, MACF1, FARP2, MCPH1, SACS, ATP10D, NRP2, OTOGL, PROC, COL27A1, VWF, MRE11, FSIP1, PKP2, CFTR, NBR1, ACAD10, GDAP1L1, NPFFR1, AFG2A, TPCN2, CHD8, TRPM4, PKD1L1, DNAH9, LAMA1, CNBD2, MICU1, MYH11, MOCS1, HHATL, AMY2A, PRKN, MYH2, TNS1, COL21A1, KRT33B, OR52N2, TRPM2, MYO18B, COL28A1, ZNF429

Column: NIHMS906719-supplement-supp_datasets.xlsx-S4-Unnamed_1
Caption: and 226 singletons recruited to the PCGC and the Pediatric Heart Network (PHN) programs (**Supplementary Data Set 1**)
Genes (145): FBLN2, MYO19, BCO1, ABCA5, GALR2, MYO3B, VPS13B, HEXA, COL28A1, POLG, DNASE1L2, ZNF534, TNS2, ADRA2B, TSC1, SH3TC2, WWOX, HCN3, MEGF6, UACA, ATP1A4, DNAH3, CLDN19, POLR2G, ABCC2, SCN10A, GEMIN5, ABCA12, CLMN, MYO18A, DRC1, RBL1, FBN3, PRSS57, IQCB1, PDE4C, CHRND, CATSPERT, SMPDL3B, SPTBN5, TNS1, FER1L6, KIF13B, NDUFS1, ABCA13, KMT2D, DNAH7, HAL, CPZ, CNN2, ABCC3, KIF14, CPAP, CES1, LYST, HK2, CD36, SLC7A2, SLC34A2, TTN, HOOK1, AIRE, PKHD1, SFI1, ABCG1, EFNA3, ALDH5A1, ABCC11, KLC4, OR5M11, PAH, INSRR, SLC12A3, MYH7B, MYH10, ALOXE3, FBN2, MYH13, GRM6, COL6A3, MYO7A, COL23A1, SGCA, MMP9, ALG8, ACAA1, TPCN2, RYR3, POR, AARS1, UGT2A1, ATP6V0A1, PAMR1, DOCK10, CLCN1, MYH4, FCSK, SRCAP, TMEM150B, PYGM, RIGI, MYH1, SURF1, FCGBP, GARIN5B, PKHD1L1, KRT17, MICAL3, ATOH8, VPS37C, SLC67A1, ITGA3, MTMR14, LIPI, SH3BP5L, ATP8B3, ABCA4, STAB2, TYW1, ATP2C2, RP1L1, PLEKHM3, MFGE8, RYR1, GANC, HK3, LRP5, RYR2, ATP7B, TRIM71, TNN, ANGPTL8, KCNH6, DNAJA3, SLC12A9, SLC6A19, CFTR, GASK1B, IL22RA2, VWF, TENM2, MAP3K19, CROT, COL7A1, AK9

Column: NIHMS906719-supplement-supp_datasets.xlsx-S9-Unnamed_8
Caption: and 226 singletons recruited to the PCGC and the Pediatric Heart Network (PHN) programs (**Supplementary Data Set 1**)
Genes (2464): STAG2, GGN, EXOC4, CD164, INSYN2B, TNS3, IGDCC4, NUP54, DYNC1LI1, AMELX, PTCH1, UBQLN1, PHPT1, NUDC, GSPT1, DGCR2, MICALL1, ZSCAN20, CCDC88C, FKBP8, PHYHIP, EXOC1, RASGRF2, MMADHC, ZNF37A, ZNF683, CLTCL1, SART1, KANK1, SLC22A4, PDGFRB, DUSP8, OR7G2, RORA, LRP6, CNKSR3, MUC4, IRF2BPL, TPD52L1, OPCML, TBC1D9B, IWS1, LIG4, SMARCA1, NLN, MAP10, GEMIN4, NXF3, ITPR3, EML6, RHOT2, DDX10, SMCHD1, EPS8L1, ABCA7, CBL, ZNF638, CCDC28A, SETD9, OR14C36, RAPSN, CPD, LMLN, NUP155, PSMC1, GRIP1, FGF8, POLQ, MAPK8IP3, AMPD3, DHDH, TRPM6, LTK, SLF1, UNC79, NUBP2, PTK7, ACOX3, TRIM41, PLCL2, ANGPT4, KMT2A, PCDHA3, CNTLN, UBR5, ABCA13, BANP, STEAP3, SETD3, NBAS, RMC1, SVEP1, PREX2, DOK4, MYO18B, ABRA, ACTN1, FREM2, BBS12, PDK2, PPP2R2C, PPFIA2, HIRA, ZNF875, B3GNT7, TP53, PARP1, MYBPC2, SESTD1, ACE, EIF4G1, FRMD3, FCSK, TIFAB, AASS, SNX13, ANKRD28, BRPF3, ABCE1, CACNA1H, HECTD4, DTNA, LIPJ, ACER3, GPR158, CEP85, BCAP29, NALCN, PAPSS1, IL11RA, SERPINH1, KIF1A, CENPE, STK11, AIFM1, TP63, CDH23, ZNF224, CCSER1, RAB2B, JAKMIP3, NOTCH2, EFNB3, XIRP2, SLC29A1, XAGE5, GOSR2, UACA, TGM2, DPYD, CFAP298, TDRD7, NUGGC, CCT3, RPEL1, QTMAN, SMTN, MAP3K3, ZAN, PLPPR3, DST, ZNF510, CORO2B, TNXB, PIEZO1, HID1, ALPP, FCHSD1, MYORG, KMT2D, CHD7, ZNF57, PARVB, ATXN2L, CEP170B, CDC42EP3, TTC21B, SH3TC2, L3HYPDH, ITSN1, COL5A3, SYTL3, SUPT5H, NRIP1, SOS1, RHBDF1, USP8, IFITM2, RANBP2, GAB3, CA13, COPG1, TIPARP, ALPG, LCE1D, HAP1, TRABD, ZHX1, PABPC4L, OR1L3, PRKD1, ARHGEF3, RHAG, VPS13B, UNKL, ADAMTS15, BCL9, FSIP1, BTN3A3, VPS39, PLAAT4, GRM6, PTCD1, SETD5, KCNMB1, KCNQ1, PCBP3, NPLOC4, ITGA4, IRF5, NAALADL1, CFAP65, KDM5A, PTAR1, BLTP1, TRMT9B, CRACD, CREBRF, SPRY1, LRCH1, PPIP5K1, MAPK8IP2, AKAP6, KLF2, PEG3, SGSH, CPA3, ROCK2, UCHL3, MAN2C1, RGPD4, RPS6KA1, DLG2, ZNF750, NOD2, CCDC9B, BRIP1, RMDN1, SDK1, PSG2, SLCO1B3-SLCO1B7, TGFBR2, PRICKLE3, LAMC1, TP73, ASCC3, C1QTNF2, ACHE, ABCG1, POLL, MTSS1, LRRC7, DSC1, VANGL1, BRMS1L, ZC3H14, GALK1, ITGA9, IL36R, CLIP3, FAM3D, PRDM6, ASTN2, GON4L, SHROOM3, CNOT6, PLBD2, FGFR2, MUC17, GABRP, KRABD3, ARHGEF11, ING3, ATRNL1, SLCO1B1, BCORL1, RS1, SLC36A4, DBF4B, UGT2A3, KANSL1, HIP1, JAKMIP2, MARCHF5, SYT13, LPA, RIMS1, IFT172, RREB1, GSN, SCEL, UROD, DNAH6, SRPX2, FAM135A, SP110, PSMB1, OBSCN, ACSL6, PGM2, FAT2, PRPF38A, CALCRL, FHL3, ANKRD50, MROH7, PCOLCE, TUFM, TM2D2, RBP1, U2SURP, ZNF544, POLR3C, PAX4, XPC, PHETA2, IL12RB2, LCP1, HMCN1, CNGA3, TMEM63A, CRYBG2, ASIC4, ALDH3A2, PLXNA3, TSC22D2, MRM2, CTR9, ADAT1, MPZL3, COL4A2, FMO5, SNAPC5, IGSF22, USP46, PIWIL1, MSLN, GLIS3, ANO10, MMP9, AKT1S1, ADGRE5, NUFIP2, ANKS1A, TRPV4, MAPT, TMEM68, DTX3L, CYP2J2, ADAMTS2, CDH18, LRRC45, PHRF1, MTSS2, FCHO1, OR13D1, UBXN2B, TMEM135, HECTD1, USP19, CACNA2D4, ZDHHC16, AKAP8, RCC1, SLC44A1, PCLO, SEMA3C, UBAP2, SEZ6, DHX9, NEBL, CA7, GSE1, NHERF4, FRAS1, ACKR5, KNL1, GRIN2C, ZNF623, PAK3, DARS1, SF1, ACTRT3, C1RL, CLPB, SYT15, PRRG4, PI4KA, EIF2AK4, MED12L, QNG1, RGS11, MCFD2, HMX3, DDR2, LARS2, MYH6, ELAC2, COL6A6, SLC5A2, ADAMTS16, KIF14, BMS1, TRIB2, LARP4, TBL3, TRIM10, WDR17, DCLRE1C, CLVS1, CSNK2A1, SLC2A7, FBN3, TMEM214, HHIPL2, IL2RB, LRIT2, IMPACT, OTOGL, MYO15A, NCOR2, TM4SF20, RFWD3, SPG7, DALRD3, ALS2, BTBD6, ABCA4, EIF2AK1, ELN, LCA5L, KIF15, PIAS1, ZNF500, FOXRED1, TEX15, FN3K, SPRED2, RETSAT, PFKP, DIDO1, RIC8A, HAO2, TFE3, NOP16, TMEM138, ARPC2, EPN3, COPZ2, MGA, TBX2, LRTM2, NAE1, FKBP1B, BRINP3, KNOP1, MRPL1, GLA, ANP32A, NUCB1, SLC12A9, NEK1, NRG1, MROH1, ROBO2, RUMY1, TNFRSF14, WAS, TMTC2, THBS2, APLP2, CRTC1, TRIM47, ASAP3, MAMDC4, DNM1L, MX1, RRAD, TJP2, ZNF853, LDLR, RNF44, CSMD3, GPSM2, HAUS3, RAB11FIP4, TSPOAP1, PYGL, ZBTB17, NKX2-2, SAMD8, URB2, CFAP57, IGF2R, PLXNB1, AK5, RNF214, CERT1, BAZ1B, CCDC112, ADH1B, CMKLR2, SNCAIP, KCTD9, USP4, ZBTB46, GALNT11, ZC3H12C, OASL, CYP2C9, RAD9A, ACBD3, FAM135B, WWTR1, TESK2, RRM1, THOC7, MASP1, NFE2L3, TENT5A, OVOL1, SMCO4, PIK3R2, CEP95, MORN5, SPIRE1, CELF3, OR5T2, C1orf94, FOXI1, ARHGAP26, ANO7, GTF2IRD1, SDC1, SLC16A12, CDC42, PAIP1, TBCD, FCAR, NADSYN1, REPS2, EVI2B, KIF5C, SELENOW, FEZ1, MRPL15, PCDHGA12, CELSR3, UBR1, RAC1, PRMT8, PITX2, CUX2, KCNU1, FMN1, CST4, IL17RC, KLHDC2, KDM3A, C22orf39, AGAP3, MAP3K19, ACTG1, SLC10A7, DSTYK, DSEL, DHX8, DYNC2I2, MAP6, GGT6, NEURL4, PAN3, HNRNPK, AGO1, ZNF502, NEK10, DNAJC5B, EP300, PLD3, PTBP1, WDHD1, NAXE, PTPN11, OR9K2, PRSS27, ZBTB10, SNAI1, KCNB2, HIP1R, RASA2, BAG4, FZD8, BIVM-ERCC5, NCAPD3, HELQ, RHOD, SRRM2, NTM, KDM3B, LENG1, UBC, ARHGEF10L, TJP3, PHF6, SLC17A5, ATP13A5, MATK, GPR50, PDK1, CDK13, TBC1D1, PTPN13, CCM2, AAK1, RNF208, TCF12, OXSM, CTNNBIP1, GPHN, RBBP8NL, CDC5L, BACE2, AGPS, FRMD5, BCL2L11, CNGA2, CTAGE1, DENND5A, OGFRL1, TOP2B, WDPCP, C20orf141, PDCD11, ASH1L, PTPRU, DDB1, DNAJC13, ARHGAP8, SF3B3, PTPRH, TRIP4, TMEM127, JMJD1C, SLC38A1, ABCB6, FADS3, PHAX, WWC2, BRPF1, PHF20L1, AKR7A3, PAF1, ABHD12B, UXS1, PPFIA3, USP44, DPP9, NUP62, PXT1, UNC5D, SI, DNAH10, XRN2, AHNAK, UGT1A6, RASA1, DISP3, KCNA3, NR1D2, CKAP2, AKAP13, MOV10, PTPN3, EXOC2, RFC4, ZNF219, TRIM3, ALOX15B, NTRK1, GC, ARID3A, COX18, CNTN6, ALS2CL, MBOAT2, FAXC, ZC3H6, UFL1, SLC30A3, CASP8, ATP2A2, AFTPH, VIPR2, RIOK1, KIAA0753, MYL2, RIT1, ECHDC3, MINK1, MYOF, TOGARAM1, COQ8A, WSB1, DCAF12L2, KANSL3, TAF4, NOP58, ARMCX5, EXTL3, ACSL1, CFAP61, HCAR3, YBX3, FBXO4, PCDHB8, MAP1B, RSBN1, TUBA1C, LRP1, TMEM161B, VWA5B1, MAGEA12, SPTBN1, PIK3CD, VPS35, PHF2, HEY2, ZSWIM6, KCNJ12, FAAP24, AKAP12, VPS13C, ANKRD18A, DDX60, GCDH, MIPEP, COL8A2, PRMT1, TAAR6, CFAP276, GPRASP3, ABI1, FAM124A, TIAM1, BICRA, VPS4B, PCDHA10, ZNF34, COLGALT1, TECPR1, GPN3, MARF1, TTC7A, IPMK, EHMT1, NOL9, ETS1, B4GALT3, NIBAN3, CTNNB1, PPP1R3A, EGR1, RNPEPL1, PPIL1, PRPF3, KCNJ15, SPATA4, ANGEL1, ATAD1, POLR3A, LRRC66, MLH3, LPIN3, MYO1G, ZNF814, CES4A, MYOG, PFDN2, LHX2, FOXM1, INPP5E, GPR162, WDR5, DSG2, PTGFRN, OVGP1, CPNE7, UBE2B, BSG, KLHL17, SPATA2, PLXNA4, CCDC158, ITPRIPL1, UBR4, ADGRG6, DENND2B, HNF4A, KIRREL3, PEX2, SETX, NAT10, ADGRE1, HR, ABL2, FEM1B, ARMC3, DIP2C, PDPN, VPS33B, SYBU, ALX4, FLT3, ARHGDIB, CRLF3, NPRL3, MFSD8, INPP4B, CYP2A6, NOS1, HSD3B2, GDNF, SLC6A3, SLC24A4, TBC1D19, PQBP1, HYAL4, GPT2, KDM6B, GTF2H1, CCNB2, ARHGAP21, TMEM232, ZNF445, CLUH, PTPRB, WASHC2C, IL12RB1, NLRC5, RPL5, SYCP2L, POLRMT, KCTD20, PTPRQ, HUWE1, ITGA7, TARS2, FRY, NFKBIB, MAGEC3, TNFRSF25, CUZD1, ZNF707, PPP1R12A, CSF2RB, TIAM2, BLNK, NARS1, PPM1M, ANKH, BAIAP3, MED20, ADGRL4, EGFL7, KIF11, PPP1R7, FGFR3, NGFR, ZNF829, LATS1, BACH2, ULK1, GET3, ZNF646, HDDC3, WDR86, EOMES, TECTA, FAN1, GATA3, SLC22A13, UVSSA, SMC2, ZFHX4, ODF2, KPNA1, SLC12A5, RNF207, N4BP2, TSEN2, TRIM5, ESPL1, TYRP1, CRAMP1, PCM1, TTYH1, DNAH17, LRRFIP1, WAPL, WIPI2, STK32A, ZNF607, PTPRS, PIGS, RNF10, KBTBD12, SPEN, ABCA8, GOLGA5, CTCFL, ARHGEF4, KRT84, PKN3, PKP4, SLC44A5, ABCC2, CNPY4, LMBRD2, UGT8, DLC1, DFFB, FILIP1L, AMT, HSPG2, HOXD10, TNK2, SPAG17, CTNND1, RETREG2, TTI1, USP34, BOK, ZW10, CATSPERG, FAT4, GARRE1, SLC30A5, MCM6, CHAMP1, ITSN2, EDNRA, HNRNPF, LIMS2, RPTN, SLC25A23, TTLL5, ERRFI1, UBTF, MAN2A2, HDAC7, GRINA, SNX11, THADA, GNE, KCNJ5, BRF1, ATP2A1, DOCK4, RTP4, FAM111A, MIB2, LMF2, LRRC32, BMP5, BCL7C, NISCH, ALAS1, SGCZ, CDH9, MYBPH, ARID1A, RAD17, AOPEP, ATP1B2, ELMO2, TRIM37, CAMSAP1, ZNF652, GARNL3, GALNT9, IKZF2, TTK, LRRC15, UMODL1, TENM2, RPRD2, RIMS2, FOXK2, ELAPOR1, IQGAP1, MAGEC1, AGO2, ANO3, CLK1, MED24, HERC2, ZP4, EFHD2, B3GAT3, MON1A, PAPLN, TAB1, TPSD1, DDX60L, CEP250, INTS13, ATP2B4, PLEKHA7, STAB1, CLK3, SCAF11, RAP1GDS1, PPIB, FLII, SLC1A5, IDI2, GRAMD4, SIX4, DDX17, RPS5, AGBL4, EXTL1, SUPT6H, RIMBP2, MYH7B, RDH5, MIGA1, MALSU1, NYNRIN, MORC2, HK2, SARS1, HTATSF1, KDM4E, MAST3, KAT6A, APOB, LIFR, PSME1, RABGAP1L, SORCS1, C12orf56, MASTL, KCNJ16, CCR4, DOCK2, FLNC, WNK1, ST8SIA3, DMBX1, RFX2, KAT6B, SMURF2, OPLAH, KAT2B, ZNF560, PSMC3IP, EXD3, RBM27, SPATA31A1, GZF1, ARHGEF16, IKZF4, AREL1, PLXDC2, ARHGAP9, KRTAP20-1, CNTN2, ITGAE, FAT1, WDR6, RPL29, APLP1, APBB2, DCAF4, KLRB1, PDCD1LG2, ERVMER34-1, FRYL, CREB5, HMMR, RAB10, PCDHA6, CCR2, FERRY3, KRT1, KMT2B, AKR7A2, TRIM63, IGF2BP2, CYP26C1, ILK, SBSPON, PSPC1, JUP, PSMD12, PCDH1, ATF6B, TWF2, IRGQ, DNAJB1, LRRC37B, COPG2, SPTA1, AGO3, SLC26A6, JAG2, AQP12A, RNF217, NUP210L, NFXL1, DCHS2, COL7A1, NRF1, OBI1, EML3, ARID1B, PTPRZ1, ENTPD3, PLS1, MUC12, ZNF233, UTP14C, CASZ1, DNAJB7, CCDC92, IDH3B, C6orf120, MKI67, ZNF521, ARSI, DNAH9, NETO1, ANKRD40, MYCL, SSH2, UMPS, STARD3, SIPA1L1, TUBGCP2, CAD, KMT5C, ZNF268, PPP1R3C, C10orf90, SLC17A4, PRDM1, AHNAK2, HSP90AA1, SYNGR1, MTF1, TSPYL1, UBR3, NR6A1, ADGRB1, PPIL2, CNBD2, PPP4C, LAMA3, BRD4, HIVEP2, CDYL2, BCL9L, GIT1, CTDSPL2, DVL3, ZNF766, ZNF184, ST3GAL3, ZNF408, NEMF, CTSK, ADAMTS17, TUBA3D, TARBP1, CLDND1, EMC1, CD1C, KIF26A, ZNF536, C8orf58, NCKAP5, SIRT2, GUCY1A1, CR2, SCN4B, RP1, NAB1, EIF4A3, GRIN2B, SBNO2, CNGB1, RNF141, SMAD4, DLGAP5, PEAK3, RYR2, NOD1, RFX7, ARHGDIA, DCLK1, BLMH, PAPSS2, SNX9, SERPINA3, PHLDB2, EIF4A2, GRIK3, RGS20, DPY19L1, KLHL5, LRRC4C, FEZ2, SLC2A1, EHBP1, CHST9, EMSY, SLC22A1, VPS37D, DCXR, AGTR2, TMEM145, MACF1, DNAH12, ASCC2, IAPP, ATG2A, RNF38, FIG4, OAZ3, TMEM67, TFDP1, YWHAB, AAAS, DISP1, PRR5L, TBX18, SLC15A3, ERP29, MTMR3, OR2B2, NPAS3, KNDC1, FZD3, CBY1, CFH, GPR135, EXPH5, KCNH5, TMEM86B, TMPO, DCST1, CEP170, MYO5A, ADAM18, GNAI3, AIPL1, UBXN11, VEGFD, NSD1, PFAS, PLEKHM3, CAND1, LIG1, GBF1, ARFGEF2, TSC1, COPS2, PLCZ1, GTPBP4, MSC, OBSL1, DENND2A, TGIF1, PRPS2, ERBIN, SNRNP35, MARCHF2, ZNF174, TRRAP, GPS1, TRMT13, DAAM1, DDX5, USP35, SPARCL1, POGZ, SLC45A4, NCALD, EML5, ERBB2, LOXL2, IQCB1, CYP26B1, TRIM28, ZNF528, MMP14, RSPO1, GATA4, NOX1, LARP1, ANK3, RALBP1, UGGT1, FBXO10, EPAS1, RXFP3, PYM1, DDX51, ABCD3, OR2Z1, DNAH8, ELOVL6, CEP290, RUNX3, ERBB4, CATSPERT, GAD1, POLR2F, RHOBTB2, FBXO31, HSH2D, NAA16, ATP6V0D2, DENND2C, JAG1, CLDN4, SAP18, LRBA, ATP4B, ARHGAP35, ZMYND19, ITGB7, DENND3, FGF14, PPL, SCN10A, KRT13, SERAC1, LAMA1, TULP4, ERBB3, FIP1L1, KRT74, ACY3, LAMP5, ZBTB7B, UBAP1L, FERMT2, KCNIP4, RBFOX2, CCNB3, TAGLN, BRWD1, RGMB, NEDD1, AHR, NPDC1, NEO1, RECQL5, UTP20, CACNA1C, SEL1L2, MYO9B, ARHGAP44, SMCR8, AXDND1, CYP11A1, KRT15, DOCK3, SACK1H, RNF20, LDB1, CASP9, IGSF21, PI4KB, AFP, OSBPL8, PLA2R1, DUSP23, SON, LZTR1, ABLIM3, KALRN, OPTN, PCDHA12, HEPACAM2, RPS8, PLCD1, ALPL, PCDH10, GAN, TENM1, SH3BP4, KIAA0408, LONRF1, SF3B1, PLEKHS1, BRSK2, TMC5, PHF20, CD2, LDAH, ACCSL, ZNF704, OR52N4, INSC, PLXNA2, SULT4A1, CARS2, FIGN, AKR1B1, IL31RA, IGF1R, ZNF675, DMXL1, PPP1R13B, SLC6A9, SERHL2, FNDC3A, PRKD3, RASGRF1, SHOC1, FAAP100, SFXN5, IFT140, ATRX, ADAM33, GPR20, APOBEC3G, ZNF254, KIAA1217, SSC5D, EDEM1, DYNC2H1, CDH13, UNCX, UHRF2, PZP, AGAP1, TMEM31, TPD52L2, ZNF469, COL20A1, ENG, PIGM, KCTD5, CC2D2A, TSC2, CELSR2, FOXC1, ATAD3A, JPH2, EFHB, SPATA9, KLHDC4, ALDH1A2, ZNF234, SCAND3, WDR37, TBX1, GANAB, LZTS1, DEFB128, GJA10, CPOX, RYR3, CHAD, POU3F3, METTL25, OTOA, MYEF2, CNTF, SCAMP1, CEP162, ZNF548, CEBPZ, TTN, NPNT, RGL3, CCAR1, LAMB2, DPF1, INTS14, DISC1, ADAMTSL2, SLC16A13, NLRC3, ZFP62, TOP1MT, TOM1, LAMB1, CHRNB4, MYOZ3, LNX1, DNAAF4, TNFRSF10B, BMP6, FNDC3B, SERTAD4, MTOR, CMPK2, PORCN, SBF1, WNK2, SMAD6, TSHZ1, VWA3A, NOTCH1, PLEKHG4B, DBR1, TNS1, SCN1B, NSUN6, MORN4, WDR7, EFCAB13, NFYA, UGT2B11, RPL10, SLITRK3, TRIM65, ZNF79, TRIM2, CYP2U1, FLG, ANK2, GPR156, CHAT, DDX3X, SERINC4, KRT3, ANKAR, ZDBF2, WASHC5, PIK3C2G, BLTP2, QTRT1, FGFR4, SPATC1L, CR1L, PPARA, NRG3, MYRF, PRP4K, CRACDL, MLANA, ZEB2, LRTM3, ADAP1, UBE2H, GOLGA3, OXR1, LGALS4, GUCY1B1, MYH8, ZC3H7A, GPRC5C, ETFDH, ELFN2, PSEN2, SLC26A2, CBY2, ATG3, KIF5B, ADGRV1, ASPG, MDN1, TANC2, PSMD8, TRAIP, MICALL2, MLH1, RIMS3, NSD2, CDKN3, ETS2, TUBB6, RASSF9, NOL4L, SMARCC1, EQTN, MOV10L1, ECE1, MYO7B, FAM124B, LAMA5, NEB, MRPS27, NF1, TBC1D20, NCAPG, FAM76A, PVALB, ATP6V1B2, DDX19A, KSR2, KDM5B, CDH12, MAP7D1, ANKRD33, RPL15, DHX33, STX1A, BMPER, OR52I2, ZNF326, ITM2A, TGM6, ADGRA3, FAM149B1, TASOR2, SNX14, PCDH15, KCNH3, TRIML1, BEND3, RAF1, CALML6, TIMM10, CCDC25, FAM217B, APBB1, MTHFSD, MEIS2, AFAP1L2, GJA1, ADAM32, RUFY2, DGUOK, HNRNPA1L2, ANKRD11, SAMD11, NLRP7, LILRB5, NFATC2, NUDT21, PPP1R16A, PCNT, GALNT14, LRP5, ARAP3, CA3, USP1, SCAP, MAP7D2, DTX1, ZSCAN12, PLXND1, SMAD2, RD3, PRPF8, PIAS4, SNAI3, KCNJ14, MTDH, SUGP2, RNF213, NCAPH2, NUP85, CCDC57, UCP2, EPB41L4A, PSTPIP2, FOXK1, CLSTN1, MMP25, RNF123, COPB2, BICD1, CPSF4L, ERI2, ATCAY, OFD1, ABAT, FAM174B, EEPD1, BOD1L1, OCA2, ZCCHC8, BHLHE40, LDLRAP1, MORC3, RACGAP1, IRAG1, PCGF5, AMBRA1, PIDD1, FANCF, ANGPTL5, MYO7A, PXDN, SYNM, PAFAH1B3, FLYWCH1, BCKDHA, GCNT3, FGF6, C3, HECTD3, PAPPA2, ASCL3, CDKN1A, CEP131, MKRN2, FAM8A1, EEA1, LIG3, IFRD2, ZNF346, ABRAXAS1, EBF2, C1R, ZMIZ1, TOM1L1, VWA7, TACC2, MRPL28, INTS1, RNF183, TBX5, ZNF576, CTNNA1, GPATCH1, ASXL1, KLF4, OSGIN1, GTPBP1, POLR1G, KLK4, SEPTIN4, NR4A1, MMP16, SESN3, ZFYVE1, ZNF221, ACAN, PYGB, CUL3, LGR6, CTU2, NCOA1, KLHL29, MFGE8, PRMT2IP, LRPPRC, SEC24A, CCDC185, TGFBR3, OR8A1, TMED5, DLL4, RAVER1, MEGF6, AGPAT5, VSIG1, NFKB2, CPSF1, AACS, EIF4G3, ZSWIM8, SLC39A14, ZC3HAV1, COL4A3, PRODH, ACADVL, EP400, SLC22A10, DHX35, FKBP9, STRN4, KCNQ2, LYST, SLF2, KCNJ8, FAM110B, NPHP3, ASPNAT, KHDC1L, UQCRC1, AFG2A, DNM3, EVX1, TRAPPC10, TNR, ABR, IL11, CCDC13, ALG13, TAF1L, CHMP4C, STXBP5, ZNF277, ATP8B2, ATIC, GPRC5B, MYO6, OSBPL9, ANKRD1, ZNF878, NOMO1, PMS2, KLC3, GLYR1, HK1, HCFC1, CACNA1A, TNFAIP1, EXOSC4, PER3, ZNF441, WDTC1, ZBTB49, PRKG2, PDE3B, QARS1, HSD17B4, HHIP, ATM, IQCH, DOCK6, WDFY4, ZFHX3, RPS6KA2, ZFTRAF1, PRKCH, MPI, ZNF175, NAT1, TMF1, SLC9D1, DCX, SSBP3, LOXHD1, ERF, SNX1, FAM161A, CYP7B1, AFM, SLX4, LVRN, HERC4, SDAD1, VCAN, FUT9, MED13L, SLC47A2, KRT8, VIL1, TRPC5, ALG6, APBA3, ORC5, IARS1, PES1, PPWD1, ESRP2, PIK3R5, TCERG1, ZNF513, PLEC, PHF1, KDM4B, HIVEP1, LTV1, MUC2, NKTR, ZNF764, WDR33, PPIH, TPO, DMWD, TMEM54, MAPK15, KCNH6, CACNA1E, NSG1, CDH20, CATSPERB, MAST2, PPFIBP2, TAB2, ALDH18A1, PROCA1, AHCY, CDHR4, BPTF, SYT3, C9orf50, EFR3A, ZNF746, MAP1LC3B, DLEC1, ELP2, GPR150, MAP2K7, ALK, COLEC11, ADAM7, PDILT, RGSL1, ZNF418, HYDIN, CRB2, ADGRF5, PIAS3, VPS53, MSH5, SEPTIN2, EPHA7, DPT, PSMG3, AFF2, CLSTN3, PSMD6, ICE2, CUL1, C7orf33, ZNF407, PAPOLB, S100A10, CUL4B, CYFIP2, PKD1, KIAA1549, CHL1, SPECC1L, SLC5A6, JMJD7-PLA2G4B, MAML2, DTHD1, PHEX, PLPP1, TSKS, SMARCA2, WWC1, RIPOR3, EIF3D, TRAP1, PSMC4, TAF1, KBTBD13, CBLC, BMPR2, PCDHGA11, PAGE1, XKRX, NEU2, RARS2, CRB1, ROCK1, MAPRE2, PCNX2, ZNF292, CNKSR1, RIBC2, POLE, WDR93, BARHL2, RC3H2, ZFC3H1, MAP1S, NCOR1, PRIM2, FA2H, NOVA1, DDIT3, ZNF782, ZNF41, NCOA3, ARHGEF5, MAGEE1, JDP2, ARHGEF40, MYOM1, HAS3, B3GALT5, PDLIM4, CTBP2, TBC1D4, SCUBE1, SPTBN5, PHKG1, TMED10, CDHR2, ZSCAN2, COL1A2, NOS3, SLIT3, DHX58, PLEKHG2, GCOM1, ALDOB, RUVBL1, KIF5A, PLD2, EPDR1, NAV3, TOB2, CFAP74, IGHMBP2, SBNO1, ERLIN2, DAZAP1, TLE5, RRAGA, DHX38, IARS2, ANXA6, PEDS1-UBE2V1, DNAJC28, GLYAT, WAC, CDADC1, OPRM1, ACER1, RLBP1, SOAT1, ZNF214, LRRC42, MEA1, CDK5, OR10H5, PDZRN4, WARS1, CD300LB, LCE4A, LRRIQ3, NHSL1, CIT, MKRN3, STK38L, DNMT3A, XPO6, MAGEF1, RXRA, BPIFC, RAB8A, MAVS, HSPA8, GGA3, OR6C65, ZNF281, CABIN1, ALPK2, TSGA13, IL3RA, CPA2, FAM171B, MECOM, XIAP, ZNF106, ZNFX1, SLFN5, PGGHG, CCNL1, ACO2, PKHD1, DLD, PLEKHO2, TLK2, HDAC11, PWWP3A, TMEM18, MYO16, GDA, VPS50, SKAP2, KMT5B, SLC35F2, PRKAA2, ELOF1, CSF1, CPED1, DPYSL5, CRHR1, COLGALT2, OR4B1, CHMP7, LRP1B, N4BP1, RNF14, FGF12, HRH1, EIF3H, RABGEF1, SLC12A6, CORIN, SHTN1, EIF4E2, ZNF672, SMNDC1, ZNF217, KANK4, EIF5B, BCL3, RNF220, PNPLA3, FOXD1, LRAT, KRT32, CD86, CTDSP1, TAX1BP1, NAV2, PTPRD, CHD4, PLXNA1, ZNF496, SPPL2C, PCDHA7, INTS2, FARSB, TLCD2, PRKAR2B, OR5M1, TENM4, GART, ARHGEF7, CLNK, PHF8, ABI2, SLFN12, LNPK, TRPS1, TMPRSS2, PPRC1, SETBP1, USP5, UBE2R2, NUB1, SCAPER, STXBP6, PRKACB, TRIM67, PCDHB1, OR4D6, MR1, XRCC5, C1GALT1, FMNL1, GATA6, DNAAF9, EPHA1, MAPK9, CDKL2, GABRG3, WDR45B, QPRT, AP3B1, LMAN1, BAIAP2, FCN3, MLF1, MRAS, OSBP, TMEM175, EDC4, CAPG, NAA20, RYR1, CDC27, LRRC43, FNDC1, SNX18, FABP2, DIP2A, PRKCSH, IPO4, ETV3L, WHAMM, SCRIB, HOXA10, ADGRL3, IL1RAP, ZNF563, PLEKHA3, TMEM125, DSCAML1, DPH6, COQ3, FBN1, MUC16, ASPHD1, GIGYF1, SEPTIN8, SNTB2, TERF2, ANKRD17, RTN2, ASB17, NRXN2, UPP1, KCNC4, NYAP2, TMED1, SLC27A1, ARHGAP32, TNRC18, GRM2, PRG4, IVNS1ABP, PLEKHM1, CPT1A, DSE, MAP2, EPYC, RSPO3, SELE, KMT2C, PLXNC1, DGKD, TTC14, PKP2, ANKRD36, IFNA4, AMZ2, CYP21A2, HEPACAM, DMXL2, COL15A1, DEF8, DNAI7, E4F1, MAK16, FRZB, PRCP, CYP4F11, INPP5D, SCN9A, BORCS8, PUS1, DDO, SPG11, SLC26A8, PHIP, FBN2, PAFAH1B2, IKZF5, ELL2, CLU, TPCN2, NHLRC3, HOXA7, ANKS1B, GLIPR1L2, OAS2, DNAI3, PEX1, PDE4DIP, ADCY4, FEM1A, SENP5, NFE2L1, NRROS, MDC1, NKX6-2, ENKD1, CFAP44, EPS8L2, LRCH4, ZNF181, GPBAR1, TMEM38B, EVPL, TRIM62, HSP90B1, STYXL2, GRIA4, CCDC171, SZRD1, OR2D2, USP16, CYP3A4, BRINP1, ECI1, WDR90, INPP5F, PCDH7, TLK1, SELENOI, LMTK2, CCDC82, ECPAS, ABCC3, TRPM8, ASXL3, MOGAT2, COG2, INTS6, COL4A1, SMG6, ZNF32, OR1E2, PLEKHA5, RUVBL2, LRP2, DGKA, MROH2B, CECR2, ADGRB2, NEURL2, GREB1L, ACTB, DAPK3, ZFPL1, ESAM, TSHR, SEMA3A, RELL2, OPHN1, XIRP1, AIFM2, NIN, ADAMTSL5, BRAF, SLAMF6, RPS24, CRIM1, PCDHGA3, ENPP5, SLCO5A1, BLTP3A, FTSJ3, CARD14, CLTA, TEKT3, GNPAT, MYOM2, SLC7A14, IHO1, ZDHHC18, LRRK1, CNN1, EZR, CAPN9, SCNN1D, NKAPD1, RNF133, EDN3, ATAD3B, SEC13, ABL1, PCBP2, TOMM40L, ZNF248, ADGRL1, PLVAP, VEZF1, SMPD4, NAGA, TRIM6, SACS, FLT4, FERMT1, RPUSD4, ITPRID1, KRI1, POMP, KAT5, MTHFD1, BRWD3, TMEM200A, RAPGEF6, MREG, ACSM5, GNA15, OMA1, CCDC180, TLN1, GDPD4, ARL11, RPS6KC1, SACK1G, CPT2, PFKM, URGCP, BUB1, ASPDH, EVC, SLC30A4, LOXL3, DROSHA, CDR2, MROH6, WDR74, NOP2, PELO, BAG6, PTEN, TNFRSF21, HLTF, CEMIP2, PCSK5, NKD2, LZTS2, RANGAP1, CCDC93, CADPS, EXOC8, TIMM44, TFIP11, TRIM58, CNPPD1, KCNJ11, SLIT1, RPS6KB2, NAA15, NFKB1, APTX, MRPS31, ANLN, UNC13C, MPP4, DNAH5, GNG12, APOBEC3C, AP3B2, TMEM81, ATP2C2, CNDP1, MYH11, DEPP1, IL19, PCDHGA2, MYH9, CASC3, SLC38A10, STAT5A, EEF2, SLC38A7, OTOP2, SCN5A, ECE2, DZANK1, RALGDS, GIMAP6, SLC15A2, GPR151, ZNF436, MAP3K7CL, HELZ, TECPR2, CEACAM16, TEX14, EYS, COPA, USH1C, UNC5B, SEPTIN3, CBX8, LIN7A, AP2A1, NBPF3
